Paper: PMC10694629
Source: Rummagene, which extracts columns of genes from supplementary tables. Genes are given as human symbols even where the study used another organism, and not in the table's order.

Column: main.nxml--Nearest_gene
Caption: as significantly associated with both endometriosis and GPM and 3 with endometriosis and IBS (**Table 2**)  Significant SNP loci identified by endometriosis, IBS, and GPM cross-trait meta-analysisGILINCO1635MYSM1FN1WNT4PDE4BETAA1SPAG16CAMKVSEMA3F-AS1SEMA3FHIST1H2BCCDKN2B-AS1CCKBRRERGPTPROMIR196A2HOXC8/9/-AS1HOXC4/5/6RAB5BLINC01982
Genes (12): CAMKV CCKBR ETAA1 FN1 MYSM1 PDE4B PTPRO RAB5B RERG SEMA3F SPAG16 WNT4
